Paper: PMC8536394
Gene lists read by software from the paper's tables and supplementary files (Rummagene). Names were converted to human gene symbols, whatever the organism studied; row order is not kept.

Column: pnas.2101287118.sd01.xlsx-Sheet1-Gene_Symbol
Genes (1220): AAAS, ABCB1, ABCC5, ABCD3, ABCE1, ABHD12, ABHD13, ACACA, ACACB, ACLY, ACP2, ACSL1, ACSL3, ACSL5, ACTB, ACTG2, ACTN4, ACTR1A, ADAM10, ADAM15, ADAM9, ADD1, ADD3, ADH1B, ADH5, ADPGK, AFM, AGPAT4, AGPS, AGTRAP, AHCY, AHNAK, AIMP1, AIMP2, AK2, AKR1C4, AKR7A2, ALB, ALCAM, ALDH1L1, ALDH3A2, ALDH6A1, ALDH8A1, ALDH9A1, ALDOA, ALDOB, ALG1, ALG5, ALYREF, AMFR, AMOT, ANGEL1, ANKH, ANKRD46, ANXA11, ANXA2, ANXA6, AP1AR, AP1B1, AP1G1, AP1G2, AP1M1, AP1S1, AP1S2, AP2A1, AP2A2, AP2B1, AP2M1, AP2S1, AP3B1, AP3D1, AP3M1, AP3S1, AP3S2, AP4B1, AP4E1, AP4M1, API5, APMAP, APOB, APOC1, APP, ARAF, ARCN1, ARF3, ARF4, ARF5, ARF6, ARFGEF2, ARFIP1, ARFIP2, ARFRP1, ARG1, ARHGAP1, ARL1, ARL6IP1, ARL6IP5, ARL8B, ARMC1, ARRB2, ASAH1, ASL, ASS1, ATAD1, ATG9A, ATL2, ATL3, ATP11A, ATP11B, ATP11C, ATP13A1, ATP13A3, ATP1A1, ATP1B1, ATP1B3, ATP2A2, ATP2C1, ATP5F1A, ATP5F1B, ATP5F1D, ATP5PB, ATP5PO, ATP6AP1, ATP6AP2, ATP6V0A1, ATP6V0A2, ATP6V0D1, ATP6V1A, ATP6V1B2, ATP6V1C1, ATP6V1E1, ATP6V1H, ATP7B, ATP8A1, ATP9B, B2M, B3GALT6, B3GAT3, B4GALNT3, B4GALT1, B4GALT4, B4GALT7, BAG2, BAG6, BAIAP2, BCAP31, BDH1, BET1, BET1L, BHMT, BLZF1, BMP2K, BNIP1, BPNT2, BRI3BP, BSG, BYSL, C1GALT1, C1GALT1C1, C1QBP, C3, C5orf15, C7, CACYBP, CAD, CALR, CALU, CAND1, CANT1, CANX, CAP1, CAPZB, CAT, CCDC47, CCDC8, CCT2, CCT3, CCT4, CCT5, CCT6A, CCT7, CCT8, CD151, CD320, CD47, CD59, CD81, CDC42, CDC50A, CDC5L, CDC73, CEMIP2, CEPT1, CERT1, CFL1, CHCHD3, CHD4, CHLSN, CHMP6, CHP1, CHPF, CHPF2, CHPT1, CHST12, CHST14, CHST7, CHSY1, CHSY3, CISD2, CKAP4, CKAP5, CKB, CKM, CLCC1, CLCN3, CLCN5, CLCN6, CLCN7, CLINT1, CLPTM1, CLTC, CNNM3, CNOT1, CNP, CNPY2, COG1, COG3, COG4, COG6, COLEC12, COMT, COPA, COPB1, COPB2, COPE, COPG1, COPG2, COPZ1, COPZ2, CPD, CPNE8, CPOX, CPS1, CPVL, CRELD1, CRTAP, CSE1L, CSGALNACT2, CSNK2A1, CSNK2B, CSRP1, CTNNA1, CTNND1, CTSA, CTSC, CTSD, CUL4A, CUX1, CXADR, CYB5A, CYB5B, CYB5R3, CYCS, CYFIP1, CYP20A1, CYP2A13, CYP2C19, CYP2C8, CYP2D6, CYP51A1, DAB2, DAD1, DAGLB, DARS1, DCAF11, DCAKD, DCD, DCTN1, DDB1, DDOST, DDRGK1, DDX21, DDX23, DDX39B, DDX3X, DDX46, DDX5, DDX6, DENND11, DESI2, DHCR24, DHCR7, DHRS1, DHRS7, DHRS7B, DHX15, DHX9, DIAPH1, DIPK1B, DIPK2A, DLST, DNAJA1, DNAJA2, DNAJB1, DNAJB11, DNAJB12, DNAJC10, DNAJC13, DNAJC3, DNAJC5, DNM1L, DOCK7, DPM1, DPM3, DRG1, DSE, DSG2, DYNC1H1, EBAG9, ECE1, ECPAS, EDC4, EEA1, EEF1A1, EEF1E1, EEF1G, EEF2, EFTUD2, EGFL7, EGFR, EHD1, EHD4, EI24, EIF2S1, EIF2S2, EIF2S3, EIF3A, EIF3B, EIF3CL, EIF3D, EIF3E, EIF3F, EIF3G, EIF3H, EIF3I, EIF3J, EIF3K, EIF3L, EIF3M, EIF4A1, EIF4A3, EIF4G1, EIF4G2, EIF6, ELAPOR2, ELAVL1, ELMOD2, EMC1, EMC2, EMC3, EMC7, EMC8, EMD, ENDOD1, ENO1, ENPP4, ENTPD6, ENTPD7, EPB41L2, EPHA2, EPHX1, EPRS1, EPS15, EPS15L1, ERGIC1, ERGIC2, ERGIC3, ERH, ERLIN1, ERLIN2, ERMP1, ERP29, ERP44, ESYT1, ESYT2, ETF1, ETFA, EXOC1, EXOC4, EXOSC1, EXOSC10, EXOSC7, EXOSC9, EXT2, EXTL3, EZR, F11R, F2, F5, FAAH, FAF2, FAM162A, FAM177A1, FAM20B, FAM3A, FAM91A1, FAR1, FASN, FBL, FCGRT, FCHO2, FDFT1, FERMT2, FGG, FHL1, FIS1, FKBP8, FKRP, FKTN, FLOT2, FRRS1, FURIN, FUT8, GAA, GALNT1, GALNT10, GALNT11, GALNT12, GALNT13, GALNT14, GALNT2, GALNT6, GALNT7, GANAB, GAPDH, GAR1, GBA1, GDAP2, GDE1, GDPD1, GEMIN4, GEMIN5, GET3, GFPT1, GGA3, GGH, GLA, GLB1, GLB1L2, GLCE, GLG1, GLT8D1, GLT8D2, GLUD1, GNA11, GNA13, GNAI2, GNAI3, GNAS, GNB1, GNB2, GNE, GNG12, GNPTAB, GNS, GOLGA2, GOLGA5, GOLGB1, GOLIM4, GOLM1, GOLM2, GOLPH3, GOLPH3L, GOLT1B, GOSR1, GPAM, GPR107, GPR180, GPS1, GPX8, GSTA5, GSTM1, GTF2I, GTSE1, GULP1, GXYLT1, H1-3, H2AC20, H2BC18, H2BC21, HACL2, HADHA, HADHB, HAO1, HDAC1, HDLBP, HEATR5B, HELLS, HEXB, HLA-C, HLTF, HM13, HMGCS2, HMOX1, HMOX2, HNRNPA0, HNRNPA1, HNRNPA2B1, HNRNPA3, HNRNPAB, HNRNPC, HNRNPD, HNRNPH1, HNRNPK, HNRNPL, HNRNPM, HNRNPR, HNRNPU, HPD, HRAS, HS2ST1, HSD17B10, HSD17B11, HSD17B12, HSD17B13, HSD17B4, HSP90AA1, HSP90AB1, HSP90B1, HSPA13, HSPA5, HSPA8, HSPA9, HSPD1, HSPE1, HYOU1, IARS1, IDH3A, IDH3G, IGF2BP1, IGF2BP2, IGF2BP3, IGF2R, IGSF8, ILF2, ILF3, IQGAP2, IRS4, ITGA1, ITGB1, ITGB3, ITM2B, JPH1, JUP, KARS1, KDELR1, KDELR3, KDSR, KIAA0319L, KIAA2013, KIDINS220, KPNB1, KRT1, KRT10, KRT14, KRT2, KRT5, KRT9, LAMP1, LAMTOR1, LAMTOR2, LAMTOR3, LAMTOR5, LASP1, LBR, LCLAT1, LDHA, LDHB, LDLR, LLGL2, LMAN1, LMAN2, LMAN2L, LMBRD2, LNPEP, LPCAT3, LRATD2, LRBA, LRP1, LRPAP1, LRPPRC, LRRC59, LRRC8A, LSR, LSS, LYAR, LYN, M6PR, MAN1A1, MAN1A2, MAN1B1, MAN2A1, MAN2A2, MANEA, MANEAL, MANF, MAOB, MARCHF5, MARCKS, MARCKSL1, MATR3, MBLAC2, MBOAT7, MBTPS2, MCFD2, MDH2, MFSD1, MGAT1, MGAT2, MGAT4B, MGAT5, MGST1, MIA3, MINPP1, MLEC, MOGS, MOSPD2, MOV10, MPDU1, MPZL1, MSN, MTCH2, MTMR1, MTOR, MTREX, MYADM, MYBBP1A, MYL6, MYO1C, NACA, NAGPA, NAPA, NAPG, NBAS, NCBP1, NCEH1, NCKAP1, NCSTN, NDST1, NDST2, NDUFV1, NENF, NHERF2, NKRF, NOP2, NOTCH2, NPC1, NPC2, NPM1, NR3C1, NRAS, NSDHL, NSF, NUCB1, NUCB2, NUCLEOLIN, NUMB, OAF, OAT, OCIAD1, OCLN, OPA1, ORMDL1, OSBP, OSBPL8, OSBPL9, P4HA1, P4HB, PA2G4, PABPC1, PABPC4, PACC1, PACSIN3, PAH, PAQR3, PARP1, PBXIP1, PC, PCBP1, PCBP2, PCYOX1, PDCD6IP, PDIA3, PDIA4, PDIA6, PDLIM5, PDLIM7, PDZD11, PDZD8, PFKFB1, PGAP4, PGD, PGK1, PGM1, PGRMC1, PGRMC2, PHB1, PHB2, PHKB, PI4K2A, PI4K2B, PIGG, PIGK, PIGN, PIGS, PIGT, PIK3C2A, PIP4K2B, PIP5K1A, PKLR, PLAA, PLBD2, PLD3, PLEC, PLEKHA5, PLG, PLS3, PLXNB2, PODXL, PODXL2, POMGNT1, POR, PPIA, PPIB, PPIC, PPM1L, PPP1CA, PPP2R1A, PPT1, PRAF2, PRDX1, PRDX3, PRDX4, PREB, PRKAA2, PRKAR1A, PRKAR2A, PRKCSH, PRKDC, PROCR, PRPF19, PRPF4, PRPF6, PRPF8, PRPS1, PRXL2A, PSAP, PSEN1, PSMA6, PSMC1, PSMC2, PSMC3, PSMC4, PSMC5, PSMC6, PSMD1, PSMD11, PSMD12, PSMD13, PSMD14, PSMD2, PSMD3, PSMD4, PSMD6, PSMD7, PSMD8, PSME1, PTBP1, PTGFRN, PTPN1, PTRH2, PUF60, PURA, QPCTL, QSOX2, RAB10, RAB11B, RAB11FIP5, RAB12, RAB14, RAB18, RAB1A, RAB1B, RAB21, RAB22A, RAB24, RAB2A, RAB33B, RAB35, RAB38, RAB3A, RAB3GAP1, RAB4A, RAB4B, RAB5A, RAB5B, RAB5C, RAB6A, RAB7A, RAB8A, RAB8B, RAB9A, RABL3, RAC1, RAD23B, RALGAPA1, RALY, RAN, RANGAP1, RAP2B, RARS1, RBBP4, RBM28, RBM39, RBM4, RBMX, RCN1, RCN2, RDH10, RDH11, RDH14, RDH16, RDX, REEP4, REEP5, RER1, RFC2, RFC3, RHBDD2, RHBDD3, RHOA, RHOB, RHOG, RHOT1, RNFT1, ROR1, RP2, RPL10, RPL10A, RPL11, RPL12, RPL13, RPL13A, RPL14, RPL15, RPL17, RPL18, RPL18A, RPL21, RPL22, RPL23, RPL23A, RPL24, RPL26, RPL27, RPL27A, RPL28, RPL29, RPL3, RPL30, RPL31, RPL32, RPL34, RPL35A, RPL36, RPL37A, RPL38, RPL4, RPL5, RPL6, RPL7, RPL7A, RPL8, RPL9, RPLP0, RPLP2, RPN1, RPN2, RPS10, RPS11, RPS12, RPS13, RPS14, RPS15A, RPS16, RPS18, RPS19, RPS2, RPS20, RPS21, RPS23, RPS24, RPS25, RPS28, RPS3, RPS3A, RPS4X, RPS5, RPS6, RPS7, RPS8, RPS9, RPSA, RSU1, RTN4, RUVBL1, RUVBL2, SACM1L, SAFB, SAR1A, SAR1B, SBF1, SBF2, SCAMP1, SCAMP2, SCAMP3, SCAMP4, SCAP, SCARB1, SCARB2, SCCPDH, SCD, SCFD1, SCFD2, SCP2, SCPEP1, SDF4, SEC11A, SEC13, SEC16A, SEC22A, SEC22B, SEC23A, SEC23B, SEC23IP, SEC24A, SEC24B, SEC24C, SEC24D, SEC31A, SEC62, SERBP1, SERINC1, SERINC3, SERPINH1, SEZ6L2, SF3A1, SF3A3, SF3B1, SF3B2, SF3B3, SFT2D1, SFT2D3, SFXN1, SHMT2, SIDT2, SKP1, SLC12A4, SLC12A7, SLC12A9, SLC16A1, SLC1A3, SLC1A5, SLC20A2, SLC25A11, SLC25A13, SLC25A3, SLC25A5, SLC25A6, SLC27A2, SLC27A4, SLC2A1, SLC2A4, SLC30A5, SLC30A6, SLC30A7, SLC33A1, SLC35A1, SLC35A2, SLC35B2, SLC35B3, SLC35E1, SLC35F2, SLC38A1, SLC38A10, SLC38A2, SLC39A10, SLC39A11, SLC39A14, SLC39A3, SLC3A2, SLC5A6, SLC61A1, SLC6A15, SLC7A1, SLC7A5, SLC9A7, SLMAP, SMAP2, SMC1A, SNAP23, SNRNP200, SNRNP70, SNRPA, SNRPA1, SNRPB, SNRPD2, SNRPD3, SNX2, SNX3, SNX30, SNX4, SNX5, SNX6, SNX7, SNX8, SNX9, SOAT1, SORL1, SORT1, SPCS2, SPCS3, SPNS1, SPRYD7, SPTAN1, SPTBN1, SPTLC1, SPTLC2, SQLE, SRP54, SRP72, SRPRB, SRSF1, SRSF3, SRSF5, SRSF6, SRSF9, SSR1, SSR4, SSRP1, ST3GAL2, ST3GAL4, ST6GALNAC3, STEAP3, STIM1, STOM, STRN, STRN3, STT3A, STX10, STX12, STX16, STX18, STX3, STX4, STX5, STX6, STX7, STX8, STXBP3, SUCLA2, SUCLG2, SUOX, SUPT16H, SURF4, SYNCRIP, SYNGR1, SYNGR2, SYNGR3, SYNJ2BP, SYNRG, SYPL1, TARDBP, TCP1, TECR, TEX264, TF, TFRC, TGFBR1, THEM6, TIMM8A, TLN1, TM9SF1, TM9SF2, TM9SF3, TM9SF4, TMBIM6, TMED1, TMED10, TMED2, TMED3, TMED4, TMED5, TMED9, TMEM106B, TMEM11, TMEM115, TMEM165, TMEM168, TMEM179B, TMEM184B, TMEM185B, TMEM192, TMEM205, TMEM219, TMEM230, TMEM33, TMEM43, TMEM63B, TMEM87A, TMEM9, TMF1, TMPO, TMT1A, TMUB1, TMX1, TMX2, TMX3, TOR1A, TOR1AIP1, TOR1AIP2, TPD52L2, TPP1, TPP2, TPST1, TPST2, TRA2A, TRA2B, TRAP1, TRIM28, TSPAN13, TSPAN3, TSPAN6, TTPA, TUBA1A, TUBA1C, TUBA4A, TUBB, TUBB4B, TUFM, TXNDC12, TXNDC5, U2AF2, U2SURP, UBA52, UBAC2, UBE2K, UBIAD1, UBR4, UFSP2, UGCG, UGGT1, UGP2, UGT2B4, UQCRC1, USO1, USP24, USP39, USP9X, UXS1, VAC14, VAMP3, VAMP4, VAMP7, VAMP8, VAPA, VAPB, VAT1, VCP, VDAC1, VDAC2, VDAC3, VIM, VMA21, VPS35, VPS45, VPS4A, VTI1A, VTI1B, WDFY1, WDR18, WDR6, WLS, WWOX, XPO1, XRCC5, XRCC6, XXYLT1, YBX1, YES1, YIF1A, YIF1B, YIPF1, YIPF3, YIPF4, YIPF5, YIPF6, YWHAB, YWHAE, YWHAQ, YWHAZ, ZC3H11A, ZC3HAV1, ZDHHC13, ZDHHC17, ZFPL1, ZFYVE1, ZMPSTE24, ZW10, ZZEF1

Column: pnas.2101287118.sd01.xlsx-Sheet2-Gene_Symbol
Genes (45): AP1B1, AP1G1, AP1G2, AP1M1, AP1S1, AP1S2, AP3B1, AP3D1, AP3M1, AP3S1, AP3S2, AP4B1, AP4E1, AP4M1, ARCN1, ARF3, ARF4, ARF5, ARF6, ARFIP1, ARFIP2, ARHGAP1, ARL1, ATL2, COPA, COPB1, COPB2, COPE, COPG1, COPG2, COPZ1, COPZ2, ENDOD1, EXOC1, LRATD2, RAB14, RAB4A, RAB4B, SAR1A, SBF2, SEC24C, SEC24D, SNX7, SYNRG, VPS35

Column: pnas.2101287118.sd01.xlsx-Sheet3-Gene_Symbol
Genes (205): ABHD12, ABHD13, ACACA, ADAM15, AMOT, APOC1, ARFRP1, ATP6AP1, ATP6AP2, B3GALT6, B4GALNT3, B4GALT1, B4GALT4, B4GALT7, BET1, BET1L, BHMT, BLZF1, BPNT2, C1GALT1, C1GALT1C1, CAD, CANT1, CD320, CDC50A, CERT1, CHMP6, CHPF, CHPF2, CHPT1, CHST12, CHST14, CHST7, CHSY1, CHSY3, COG3, CSGALNACT2, CUX1, DCTN1, DDRGK1, DESI2, DIPK2A, DNAJC3, DYNC1H1, EBAG9, ECE1, EDC4, ENTPD6, ENTPD7, ERGIC1, ERGIC2, ERGIC3, EXT2, EXTL3, FAM177A1, FAM20B, FAM3A, FAM91A1, FKRP, FKTN, FUT8, GALNT1, GALNT10, GALNT11, GALNT12, GALNT13, GALNT14, GALNT2, GALNT6, GALNT7, GLCE, GLG1, GLT8D1, GLT8D2, GNAI3, GNB1, GNPTAB, GOLGA2, GOLGA5, GOLGB1, GOLIM4, GOLM1, GOLM2, GOLPH3, GOLPH3L, GOLT1B, GOSR1, GPR180, GPS1, GPX8, GTF2I, GTSE1, GXYLT1, HLA-C, HS2ST1, HSPA5, IGF2BP2, KDELR1, KIAA2013, KPNB1, LMAN1, LMAN2, LMAN2L, MAN1A1, MAN1A2, MAN1B1, MAN2A1, MAN2A2, MANEA, MANF, MGAT1, MGAT2, MGAT4B, MGAT5, NDST1, NDST2, NPC1, NUCB1, OAF, PAQR3, PIGG, PIGN, POMGNT1, PPM1L, PRAF2, PURA, QPCTL, QSOX2, RAB18, RAB1A, RAB2A, RAB3A, RAB8A, RAB8B, RABL3, RALGAPA1, RANGAP1, RHBDD2, RHBDD3, RNFT1, RP2, RPS20, SCAP, SCARB1, SCFD1, SDF4, SEC16A, SEC22A, SEC22B, SEC23IP, SEC24B, SFT2D3, SLC12A7, SLC1A3, SLC30A5, SLC30A6, SLC30A7, SLC33A1, SLC35A1, SLC35A2, SLC35B2, SLC35B3, SLC35E1, SLC38A10, SLC39A11, SLC61A1, ST3GAL2, ST3GAL4, ST6GALNAC3, STX5, SURF4, TGFBR1, TM9SF1, TM9SF2, TM9SF3, TM9SF4, TMED1, TMED10, TMED4, TMED9, TMEM115, TMEM165, TMEM205, TMEM33, TMF1, TPST1, TPST2, UBIAD1, UGCG, USO1, UXS1, VAC14, VAT1, VMA21, WWOX, XXYLT1, YIF1B, YIPF3, YIPF4, YIPF5, ZC3H11A, ZDHHC13, ZDHHC17, ZFPL1, ZFYVE1

Column: pnas.2101287118.sd01.xlsx-Sheet4-Unnamed_5
Genes (9): ARFIP1, ARFIP2, ARHGAP1, ENDOD1, EXOC1, LRATD2, SBF2, SNX7, SYNRG

Column: pnas.2101287118.sd03.xlsx-Sheet1-Gene_Symbol
Genes (783): AAAS, ABCB1, ABCC5, ABCE1, ABHD12, ABHD13, ACACA, ACLY, ACSL1, ACSL3, ACTA1, ACTB, ACTN4, ADAM9, ADD1, ADD3, ADH1C, AGTRAP, AHCY, AIMP1, AK2, ALB, ALDH1L1, ALDH3A2, ALDOA, ALDOB, ALG1, ALYREF, ANKH, ANXA2, ANXA6, AP1AR, AP1B1, AP1G1, AP1M1, AP1S1, AP2A1, AP2A2, AP2B1, AP2M1, AP2S1, APH1A, APMAP, APOB, APOC1, APOE, APP, ARAF, ARCN1, ARF3, ARF5, ARFRP1, ARG1, ARL1, ARL6IP5, ARL8B, ARPC4, ASAH1, ASL, ASS1, ATG9A, ATL2, ATP11B, ATP11C, ATP13A3, ATP1A1, ATP1B1, ATP1B3, ATP2A2, ATP2C1, ATP5F1A, ATP5F1B, ATP5PO, ATP6AP1, ATP6AP2, ATP6V0A1, ATP6V0A2, ATP6V0D1, ATP6V1A, ATP6V1B2, ATP6V1C1, ATP6V1D, ATP7B, ATP8A1, B2M, B3GALT6, B3GAT3, B4GALT7, BAG2, BCAP31, BET1, BET1L, BHMT, BMP2K, BNIP1, BPNT2, BSG, C1GALT1, C1GALT1C1, C3, C5orf15, CAD, CALR, CALU, CAND1, CANT1, CANX, CAPZB, CAT, CCT2, CCT3, CCT4, CCT5, CCT7, CCT8, CD320, CD59, CD81, CD9, CD99L2, CDC42, CDC50A, CEMIP2, CHP1, CHPF, CHPF2, CHPT1, CHST14, CHSY1, CISD2, CKM, CLCN3, CLINT1, CLTC, CLU, CNNM3, COLEC12, COMT, COPA, COPB1, COPB2, COPE, COPG1, COPG2, COPZ1, CPD, CPS1, CPVL, CSGALNACT2, CSRP1, CTNNB1, CTSA, CTSB, CTSC, CTSD, CUX1, CXADR, CYB5A, CYB5R3, CYCS, CYP2C8, CYP2D6, CYP51A1, DAB2, DAD1, DAGLB, DARS1, DCAKD, DDB1, DDOST, DDX17, DDX21, DDX3X, DDX5, DENND11, DHCR24, DHX9, DIPK1B, DIPK2A, DNAJA1, DNAJB11, DNAJB12, DNAJC13, DNAJC3, DNASE2, DPM1, DSC3, DSE, DSG2, EBAG9, ECE1, EEF1A1, EEF1E1, EEF2, EGFR, EIF2S1, EIF2S3, EIF3A, EIF3B, EIF3CL, EIF3D, EIF3E, EIF3F, EIF3G, EIF3H, EIF3I, EIF3J, EIF3K, EIF3L, EIF3M, EIF4A1, ELAPOR2, EMD, ENO1, ENPP4, ENTPD6, EPB41L3, EPB41L5, EPCAM, EPHA2, EPHX1, EPRS1, EPS15, ERGIC1, ERGIC2, ERGIC3, ERLIN2, ERP29, ERP44, ESYT1, ESYT2, EXT2, EXTL2, EXTL3, F11R, F2, F5, F9, FAF2, FAM177A1, FAM20B, FAM3A, FASN, FBL, FCHO2, FDFT1, FIS1, FKRP, FURIN, FUS, FUT8, GAA, GALNT1, GALNT11, GALNT14, GALNT2, GALNT3, GALNT6, GALNT7, GANAB, GAPDH, GET3, GGH, GLA, GLB1, GLB1L2, GLCE, GLG1, GLT8D1, GLUD1, GM2A, GNAI2, GNAI3, GNAS, GNB1, GNB2, GNPTAB, GNPTG, GNS, GOLGA2, GOLGA5, GOLGB1, GOLIM4, GOLM1, GOLPH3, GOLPH3L, GOLT1B, GOSR1, GOSR2, GPR107, GPR108, GPR180, GPX8, GTF2I, GULP1, GXYLT1, H1-3, H2BC18, HEXA, HEXB, HLA-A, HLA-C, HLA-F, HNRNPA1, HNRNPA2B1, HNRNPC, HNRNPH1, HNRNPK, HNRNPM, HNRNPR, HNRNPU, HS2ST1, HSD17B10, HSD17B11, HSD17B12, HSD17B13, HSD17B4, HSP90AA1, HSP90AB1, HSP90B1, HSPA5, HSPA8, HSPD1, IARS1, IER3IP1, IGF2R, ILF2, ILF3, IQGAP2, IRS4, ITFG1, ITGA5, ITGA6, ITGB1, JUP, KDELR1, KIAA0319L, KIAA2013, KIDINS220, KRT1, KRT10, KRT2, KRT9, LAMP1, LAMTOR1, LAMTOR3, LARS1, LBR, LCLAT1, LDHA, LDLR, LGALS3BP, LIN7C, LMAN1, LMAN2, LMAN2L, LMBRD2, LMTK2, LNPEP, LPCAT1, LRFN1, LRP1, LRP11, LRP2, LRP8, LRRC59, LSR, M6PR, MAN1A1, MAN1A2, MAN1B1, MAN2A1, MAN2A2, MAN2B1, MANEAL, MANF, MAOB, MAT2A, MBTPS2, MCFD2, MGAT1, MGAT2, MGAT5, MGST1, MGST2, MLEC, MRC2, MTCH2, MTMR1, MYADM, MYL6, NACA, NAGPA, NAPA, NCR3LG1, NCSTN, NDST1, NHERF2, NPC1, NPM1, NPTN, NSDHL, NUCB1, NUCB2, NUCLEOLIN, NUMB, OCLN, OSBP, OSBPL11, OSBPL9, P4HB, PA2G4, PABPC1, PABPC4, PACC1, PACSIN3, PAQR3, PARP1, PCBP1, PCBP2, PCYOX1, PDCD6IP, PDIA3, PDIA4, PDIA6, PDLIM5, PFKFB1, PGAP4, PGD, PGRMC1, PGRMC2, PHB1, PI4K2A, PI4K2B, PICALM, PIGG, PIP4K2A, PIP5K1A, PKM, PLBD2, PLD3, PLG, PLP2, PLXNB2, PODXL, PODXL2, POMGNT1, POR, PPIB, PPIC, PPT1, PRAF2, PRDX1, PRDX4, PRKCSH, PRKDC, PRPF19, PRRC1, PSAP, PSMC5, PSMC6, PSMD11, PSMD14, PSMD3, PSME1, PTGFRN, PTK7, PTPN1, PURA, PYCR2, QPCTL, QSOX2, RAB10, RAB11B, RAB12, RAB14, RAB18, RAB1A, RAB1B, RAB21, RAB22A, RAB2A, RAB33B, RAB35, RAB43, RAB4B, RAB5B, RAB5C, RAB6A, RAB7A, RAB8A, RAB9A, RABAC1, RABL3, RAC1, RALA, RALGAPA1, RALY, RARS1, RBMX, RCN1, RCN2, RDH11, RDH14, RDH16, RDX, REEP5, REPS1, RER1, RHBDD3, RHOA, RHOB, RNF114, RNFT1, RPL10A, RPL11, RPL12, RPL13, RPL14, RPL15, RPL17, RPL18, RPL18A, RPL19, RPL21, RPL22, RPL23, RPL23A, RPL24, RPL26, RPL27, RPL27A, RPL28, RPL3, RPL30, RPL31, RPL32, RPL35, RPL36, RPL37A, RPL38, RPL4, RPL5, RPL6, RPL7, RPL7A, RPL9, RPLP0, RPLP1, RPLP2, RPN1, RPN2, RPS10, RPS11, RPS12, RPS13, RPS14, RPS15A, RPS16, RPS18, RPS19, RPS2, RPS20, RPS21, RPS23, RPS24, RPS25, RPS27A, RPS3, RPS3A, RPS4X, RPS5, RPS6, RPS7, RPS8, RPS9, RPSA, RTN4, RUVBL1, RUVBL2, SACM1L, SAR1A, SCAMP1, SCAMP2, SCAMP3, SCAMP4, SCAP, SCARB1, SCARB2, SCCPDH, SCFD1, SCP2, SCPEP1, SDF2L1, SDF4, SEC11A, SEC22B, SEC23A, SEC23IP, SEC24A, SERBP1, SERINC1, SERPINH1, SFT2D3, SKP1, SLC12A2, SLC12A4, SLC12A6, SLC12A9, SLC16A1, SLC1A3, SLC1A5, SLC23A2, SLC25A13, SLC25A3, SLC25A5, SLC25A6, SLC27A2, SLC29A1, SLC2A1, SLC30A5, SLC30A6, SLC30A7, SLC33A1, SLC35A1, SLC35A2, SLC35B2, SLC35C1, SLC35E1, SLC35E2B, SLC35F2, SLC38A1, SLC38A10, SLC38A12, SLC38A2, SLC39A14, SLC39A3, SLC3A2, SLC44A1, SLC46A1, SLC5A6, SLC61A1, SLC6A15, SLC7A1, SLC7A2, SLC9A6, SLC9A7, SMAP2, SNAP23, SNX2, SNX3, SNX5, SNX9, SORL1, SORT1, SPCS2, SPCS3, SPRYD7, SPTAN1, SPTBN1, SRPRB, SRSF1, SSR1, SSR4, ST3GAL4, ST6GALNAC3, STEAP3, STOM, STON2, STT3A, STX10, STX12, STX16, STX3, STX5, STX6, STX7, STX8, SUOX, SURF4, SV2A, SYNCRIP, SYNGR1, SYNGR2, SYP, SYPL1, TARDBP, TCP1, TECR, TF, TFRC, THEM6, TM9SF1, TM9SF2, TM9SF3, TM9SF4, TMED1, TMED10, TMED2, TMED3, TMED4, TMED5, TMED9, TMEM115, TMEM163, TMEM165, TMEM167A, TMEM167B, TMEM168, TMEM179B, TMEM181, TMEM192, TMEM205, TMEM230, TMEM33, TMEM43, TMEM63B, TMEM87A, TMEM87B, TMEM9, TMPO, TMT1A, TMX1, TNFRSF10B, TNFRSF10D, TPBG, TPP2, TPRG1L, TPST1, TRIM28, TSPAN13, TSPAN6, TTPA, TUBA1A, TUBA4A, TUBB, TUBB2A, UBIAD1, UGCG, UGGT1, UGP2, USO1, UST, UXS1, VAMP4, VAMP7, VAMP8, VAPA, VAPB, VAT1, VCP, VDAC1, VDAC2, VDAC3, VIM, VLDLR, VPS35, VPS45, VTI1A, VTI1B, WDFY1, WLS, WWOX, XRCC5, XRCC6, XXYLT1, XYLT2, YBX1, YES1, YIF1A, YIF1B, YIPF1, YIPF2, YIPF3, YIPF4, YIPF5, YIPF6, YWHAE, YWHAZ, ZDHHC13, ZDHHC17, ZDHHC21, ZFPL1

Column: pnas.2101287118.sd03.xlsx-Sheet2-Unnamed_5
Genes (30): CALR, CALU, CANT1, CHPF2, CHPT1, CLU, DSG2, EPCAM, F5, FKRP, GLG1, GOLGA5, ITGA5, LMAN1, MANF, MCFD2, NDST1, NUCB1, NUCB2, PAQR3, PDIA4, PGAP4, QSOX2, SCAP, SDF4, SLC2A1, STEAP3, STX3, SURF4, UBIAD1

Column: pnas.2101287118.sd02.xlsx-Sheet1-Gene_Symbol
Genes (1165): AAAS, ABCA9, ABCB1, ABCB11, ABCB8, ABCC2, ABCD3, ABCE1, ABHD12, ABHD13, ABHD14B, ABHD5, ABI1, ACAA1, ACACA, ACLY, ACO1, ACP2, ACSL1, ACSL3, ACSL4, ACSL6, ACTB, ACTC1, ACTN4, ACTR2, ACTR3, ADAM10, ADH1C, ADH5, ADK, AGMO, AGPAT4, AGPS, AGTRAP, AHCY, AHNAK, AIFM1, AIMP1, AK2, AKR1C4, AKR1D1, AKR7A2, AKR7A3, ALB, ALCAM, ALDH1A1, ALDH1L1, ALDH3A2, ALDH6A1, ALDH7A1, ALDH8A1, ALDH9A1, ALDOB, ALG1, ALG5, ALG6, AMFR, ANK1, ANKH, ANKRD46, ANXA1, ANXA11, ANXA2, ANXA4, ANXA5, ANXA6, AOC3, AP1B1, AP1G1, AP1M1, AP1S1, AP2A1, AP2A2, AP2B1, AP2M1, AP2S1, APMAP, APOB, APOE, APP, AQP1, ARAF, ARCN1, ARF3, ARF4, ARF5, ARF6, ARFGAP1, ARFRP1, ARG1, ARL1, ARL6IP5, ARL8A, ARL8B, ARMC1, ARPC2, ARPC4, ARVCF, ASAH1, ASL, ASS1, ATAD1, ATAD3A, ATG2A, ATG5, ATG9A, ATL2, ATL3, ATP11B, ATP11C, ATP1A1, ATP1A2, ATP1B1, ATP1B3, ATP2A2, ATP2C1, ATP5F1A, ATP5F1B, ATP5F1C, ATP5PB, ATP5PO, ATP6AP1, ATP6AP2, ATP6V0A1, ATP6V0A2, ATP6V0D1, ATP6V1A, ATP6V1B2, ATP6V1C1, ATP6V1D, ATP6V1F, ATP6V1H, ATP7B, ATP8A1, ATP9A, ATP9B, B3GALT6, B3GAT3, B3GNT2, B4GALT1, B4GALT3, B4GALT4, B4GALT7, BAG2, BAG6, BCL2L1, BCL2L13, BDH1, BET1, BET1L, BHMT, BNIP1, BPNT2, BSG, C1GALT1, C1GALT1C1, C1QBP, C3, C5orf15, CAB39, CACNA2D1, CALR, CALU, CAND1, CANT1, CANX, CAPRIN1, CAPZA1, CAPZB, CARHSP1, CAT, CAV1, CCDC47, CCT2, CCT3, CCT4, CCT5, CCT6A, CCT7, CCT8, CD276, CD320, CD47, CD81, CD9, CDC42, CDC50A, CDC5L, CDH13, CDK5RAP3, CERS2, CES1, CFL1, CHDH, CHMP6, CHP1, CHPF, CHPF2, CHST12, CHST14, CHSY1, CISD2, CKAP4, CKB, CKM, CLCN3, CLCN5, CLCN7, CLINT1, CLPTM1, CLPTM1L, CLTC, CMPK1, CNP, CNPY2, CNTFR, COG1, COG2, COG3, COG4, COG8, COMT, COPA, COPB1, COPB2, COPG1, COPZ1, COX4I1, COX5A, COX6B1, COX7A2, COXFA4, CP, CPD, CPOX, CPS1, CPT1A, CPVL, CRTAP, CS, CSAD, CSE1L, CSGALNACT2, CSNK2A1, CSRP1, CTH, CTNNA1, CTNNB1, CTNND1, CTSA, CTSD, CUX1, CXADR, CYB5A, CYB5B, CYB5R3, CYC1, CYCS, CYFIP1, CYP20A1, CYP2A13, CYP2C19, CYP2C8, CYP2D6, CYP51A1, DAD1, DAGLB, DARS1, DCAKD, DDB1, DDOST, DDX21, DDX39B, DDX5, DEGS1, DERL1, DERL2, DESI2, DHCR24, DHCR7, DHRS1, DHRS3, DHRS4, DHRS7, DHRS7B, DHX9, DIPK1B, DIPK2A, DLD, DLST, DNAJA1, DNAJA2, DNAJB11, DNAJB12, DNAJC10, DNAJC11, DNAJC13, DNAJC3, DNAJC5, DPM1, DSG2, EBAG9, ECE1, ECI2, EEF1A1, EEF1D, EEF1G, EEF2, EFNB1, EGFR, EHD1, EHD2, EHD3, EHD4, EI24, EIF2S3, EIF3A, EIF3B, EIF3CL, EIF3D, EIF3E, EIF3F, EIF3G, EIF3K, EIF3L, EIF3M, EIF4A1, EIF5A, EMC1, EMC3, EMC7, EMC8, EMD, ENO1, ENPP1, ENPP4, ENTPD7, EPB41, EPB41L2, EPB41L5, EPHX1, EPRS1, EPS15, EPS15L1, ERGIC1, ERGIC2, ERGIC3, ERLIN1, ERLIN2, ERMP1, ERP29, ERP44, ESYT1, ESYT2, ETFA, EXT1, EXT2, EXTL2, EXTL3, EZR, F11R, F2, FAAH, FADS1, FAF2, FAM177A1, FAM20B, FAM3A, FAR1, FASN, FBL, FDFT1, FERMT2, FERMT3, FGG, FH, FIS1, FKBP10, FKBP8, FKRP, FKTN, FLOT1, FLOT2, FMNL2, FMO1, FMO4, FUT4, FUT8, GAA, GABRB3, GALNT1, GALNT11, GALNT12, GALNT14, GALNT2, GALNT6, GALNT7, GANAB, GAPDH, GBA1, GCKR, GDA, GDI2, GDPD1, GET3, GK, GLA, GLB1, GLB1L2, GLCE, GLG1, GLT8D1, GLT8D2, GLUD1, GNA11, GNA13, GNAI1, GNAI2, GNAI3, GNAQ, GNAS, GNB1, GNB2, GNE, GNG12, GNG5, GNMT, GOLGA2, GOLGA5, GOLGA7, GOLGB1, GOLIM4, GOLM1, GOLM2, GOLPH3, GOLT1B, GORASP2, GOSR1, GOSR2, GOT2, GPAM, GPC4, GPC6, GPD1, GPM6A, GPR107, GPR108, GPR180, GPX8, GSTM1, GTF2I, GULP1, GXYLT1, H1-3, H2AC20, H2AX, H2AZ2, H2BC18, H2BC21, HACL2, HADHA, HADHB, HAL, HAO1, HEXB, HK1, HLA-B, HLA-C, HM13, HMGCS2, HMOX1, HMOX2, HNRNPA1L2, HNRNPA2B1, HNRNPA3, HNRNPC, HNRNPH1, HNRNPK, HNRNPM, HNRNPU, HPD, HPRT1, HRAS, HS2ST1, HSD17B10, HSD17B11, HSD17B12, HSD17B13, HSD17B4, HSD17B7, HSP90AA1, HSP90AB1, HSP90B1, HSPA13, HSPA4, HSPA5, HSPA8, HSPA9, HSPD1, HSPE1, HTRA2, HYOU1, IDH1, IDH3A, IER3IP1, IGF2R, ILF2, ILF3, ILK, IMMT, IQGAP2, IRS4, ITFG1, ITGA1, ITGA5, ITGAV, ITGB1, ITGB3, ITGB5, ITM2B, ITM2C, JAK1, JUP, KARS1, KDELR1, KDELR2, KIAA0319L, KIAA2013, KRT1, KRT10, KRT16, KRT2, KRT33B, KRT5, KRT9, LACTB, LAMP1, LAMP2, LAMTOR1, LAMTOR2, LAMTOR3, LAMTOR5, LAP3, LARS1, LBR, LCLAT1, LDHA, LDHB, LDLR, LETM1, LGALS8, LMAN1, LMAN2, LMAN2L, LMBRD2, LNPEP, LPCAT1, LRP1, LRPPRC, LRRC59, LSS, LYN, M6PR, MAN1A1, MAN1A2, MAN1B1, MAN2A1, MAN2A2, MANEA, MANEAL, MANF, MAOA, MAOB, MARCHF5, MARCKS, MARCKSL1, MAT1A, MAT2A, MBLAC2, MBOAT7, MBTPS1, MBTPS2, MCFD2, MDH1, MDH2, MFF, MFN1, MFN2, MFSD1, MGAT1, MGAT2, MGAT4B, MGAT5, MGST1, MGST2, MGST3, MIX23, MLEC, MMGT1, MOGS, MPDU1, MPEG1, MRC1, MSMO1, MSN, MTARC2, MTCH1, MTCH2, MTFP1, MTFR1, MTHFD1, MTHFR, MTMR1, MTX1, MXRA7, MYBBP1A, MYH9, MYL6, MYO1B, MYO1C, NACA, NAGPA, NAMPT, NAPA, NAPG, NCLN, NCSTN, NDFIP2, NDRG2, NDST1, NDUFA8, NDUFS1, NDUFS3, NDUFS8, NENF, NHERF2, NIBAN2, NIT2, NME3, NNT, NOMO2, NPC1, NPM1, NRAS, NSDHL, NSF, NT5E, NUCB1, NUCB2, NUCLEOLIN, OAF, OAT, OCIAD1, OPA1, OSBP, OSBPL11, OSBPL8, OSBPL9, OTC, P4HA1, P4HB, PABPC1, PACC1, PACSIN3, PAH, PAICS, PARP1, PARVA, PC, PCBD1, PCBP1, PCBP2, PCYOX1, PCYT1A, PDCD6, PDCD6IP, PDGFRB, PDIA3, PDIA4, PDIA6, PEX3, PFKFB1, PFN1, PGAM5, PGAP2, PGAP4, PGD, PGK1, PGM1, PGRMC1, PGRMC2, PHB1, PHB2, PI4K2A, PIGG, PIGK, PIGS, PIGT, PIGU, PIP4K2A, PIP5K1A, PIP5K1C, PITPNB, PKLR, PKM, PLBD2, PLD3, PLOD1, PLS3, PLXNB2, PNP, POMGNT1, POR, PPA1, PPIA, PPIB, PPM1L, PPP1CA, PPP2CB, PPP2R1A, PPT1, PRAF2, PRDX1, PRDX3, PRDX4, PRDX5, PRDX6, PREB, PRKACA, PRKAG1, PRKAR2A, PRKCSH, PROCR, PRPF19, PRRC1, PRSS1, PRXL2A, PSAP, PSEN1, PSMA6, PSMA8, PSMB3, PSMC1, PSMC2, PSMC3, PSMC4, PSMC5, PSMC6, PSMD1, PSMD11, PSMD14, PSMD2, PSMD3, PSMD4, PSMD5, PSMD6, PSMD7, PSME1, PTGES3, PTK7, PTPN1, PTRH2, PYGL, PYROXD2, QDPR, QPCTL, QSOX2, RAB10, RAB11B, RAB12, RAB13, RAB14, RAB17, RAB18, RAB1A, RAB1B, RAB21, RAB22A, RAB23, RAB24, RAB27A, RAB2A, RAB33B, RAB35, RAB38, RAB43, RAB4A, RAB5A, RAB5B, RAB5C, RAB6A, RAB7A, RAB8A, RAB9A, RABAC1, RABL3, RAC1, RALA, RALB, RAN, RAP1A, RAP1B, RAP2B, RARS1, RBM39, RBMX, RCN1, RCN2, RDH10, RDH11, RDH14, RDH16, RDH5, RDX, REEP4, REEP5, RER1, RFT1, RGN, RHBDD1, RHBDD3, RHOA, RHOB, RHOG, RHOT1, RHOT2, RIN3, RNASET2, RNF121, RNF5, RPL10, RPL10A, RPL11, RPL12, RPL13, RPL14, RPL15, RPL17, RPL18, RPL18A, RPL22, RPL23, RPL23A, RPL24, RPL26, RPL27, RPL27A, RPL3, RPL30, RPL31, RPL35, RPL35A, RPL38, RPL4, RPL5, RPL6, RPL7, RPL7A, RPL9, RPLP0, RPLP1, RPLP2, RPN1, RPN2, RPS10, RPS11, RPS12, RPS13, RPS14, RPS15A, RPS16, RPS18, RPS19, RPS2, RPS20, RPS21, RPS23, RPS24, RPS25, RPS27A, RPS3, RPS3A, RPS4X, RPS5, RPS6, RPS7, RPS8, RPS9, RPSA, RRAS, RRAS2, RSU1, RTN4, SACM1L, SAMM50, SAR1A, SAR1B, SCAMP1, SCAMP2, SCAMP3, SCAMP4, SCAP, SCARB2, SCCPDH, SCD, SCFD1, SCFD2, SCP2, SDF2L1, SDF4, SDHA, SDHB, SEC11A, SEC13, SEC14L2, SEC22A, SEC22B, SEC23A, SEC23B, SEC23IP, SEC24A, SEC24C, SEC24D, SEC61A1, SEC62, SEC63, SELENBP1, SEPTIN7, SERINC1, SERPINH1, SFT2D1, SFT2D3, SFXN5, SHMT2, SIDT2, SIGIRR, SKP1, SLC12A4, SLC12A9, SLC16A1, SLC1A3, SLC1A5, SLC20A2, SLC25A1, SLC25A10, SLC25A11, SLC25A13, SLC25A17, SLC25A3, SLC25A5, SLC25A6, SLC27A1, SLC27A2, SLC27A4, SLC29A1, SLC2A1, SLC30A1, SLC30A5, SLC30A6, SLC30A7, SLC33A1, SLC35A1, SLC35A2, SLC35B2, SLC35C1, SLC35E1, SLC35F2, SLC38A1, SLC38A10, SLC38A2, SLC38A4, SLC39A11, SLC39A14, SLC3A2, SLC4A1, SLC5A6, SLC61A1, SLC6A15, SLC7A1, SMPD4, SNAP23, SNAP47, SNTB2, SNX2, SNX3, SNX5, SNX6, SNX9, SOAT1, SORL1, SORT1, SPCS2, SPCS3, SPNS1, SPRYD7, SPTAN1, SPTLC1, SPTLC2, SQLE, SRPRB, SSR1, SSR4, SSRP1, ST3GAL1, ST3GAL4, ST6GALNAC3, STARD10, STEAP3, STIM1, STOM, STT3A, STT3B, STX10, STX12, STX16, STX17, STX18, STX3, STX4, STX5, STX6, STX7, STX8, STXBP3, SUCLA2, SUCLG2, SUOX, SURF4, SYNCRIP, SYNGR1, SYNGR2, SYNJ2BP, SYPL1, TBC1D15, TCP1, TDRKH, TECPR1, TECR, TF, TFR2, TFRC, TGM2, THEM6, TIMM13, TIMM9, TKT, TLN1, TM9SF1, TM9SF2, TM9SF3, TM9SF4, TMBIM6, TMED10, TMED2, TMED3, TMED4, TMED5, TMED9, TMEM106B, TMEM11, TMEM115, TMEM165, TMEM167A, TMEM167B, TMEM168, TMEM184B, TMEM219, TMEM230, TMEM33, TMEM43, TMEM63B, TMEM87A, TMPO, TMT1A, TMT1B, TMX1, TMX2, TOMM22, TOMM40, TOP1, TOR1A, TOR1AIP1, TPD52, TPD52L2, TPI1, TPMT, TPP1, TPP2, TPRA1, TPRG1L, TPST1, TPST2, TRA2B, TRABD, TRAM1, TRAP1, TRIM28, TSPAN13, TSPAN6, TTN, TTPA, TUBA4A, TUBB, TUBB2A, TUFM, TXNDC5, U2AF2, UBA1, UBAC2, UBE2N, UBIAD1, UBQLN1, UFL1, UGCG, UGDH, UGGT1, UGP2, UQCR10, UQCRB, UQCRC1, UQCRC2, USO1, UST, UXS1, VAMP7, VAMP8, VAPA, VAPB, VAT1, VCP, VDAC1, VDAC2, VDAC3, VIM, VMA21, VMA22, VPS13C, VPS35, VPS45, VPS4A, VTI1B, WDR45, WLS, WWOX, XRCC6, XXYLT1, XYLT2, YES1, YIF1A, YIF1B, YIPF3, YIPF4, YIPF5, YWHAE, YWHAG, YWHAQ, YWHAZ, ZDHHC13, ZDHHC16, ZDHHC17, ZDHHC24, ZDHHC3, ZFPL1, ZMPSTE24

Column: pnas.2101287118.sd02.xlsx-Sheet2-Unnamed_4
Genes (6): PRRC1, SAR1A, SEC23A, SEC23B, SEC24A, SEC24C

Column: pnas.2101287118.sd02.xlsx-Sheet3-Gene_Symbol
Genes (42): AAAS, ARL6IP5, ATP6AP2, BET1, CALU, CD320, COPB1, COPG1, ERGIC1, ERGIC2, ERGIC3, GOLT1B, GOSR2, GPC6, IER3IP1, KDELR1, LMAN1, LMAN2, LMAN2L, MTMR1, NUCB2, PPT1, PSMA8, RER1, RHBDD1, RNF5, SCFD1, SEC22B, SLC30A7, STX5, SURF4, TMED10, TMED2, TMED4, TMED5, TMED7, TMED9, TMEM167A, TMEM33, YIF1A, YIF1B, YIPF5

Column: pnas.2101287118.sd02.xlsx-Sheet5-Unnamed_5
Genes (78): AGTRAP, ATP2C1, ATP9B, B3GALT6, B3GNT2, B4GALT3, B4GALT4, B4GALT7, BET1L, BPNT2, CHPF, CHPF2, CHST12, CHST14, CHSY1, CSGALNACT2, CUX1, DHCR24, EXT1, EXTL3, FAM20B, FKTN, FUT4, FUT8, GALNT1, GALNT11, GALNT12, GALNT14, GALNT2, GALNT6, GALNT7, GLCE, GLG1, GOLGA5, GOLGB1, GOLM1, GOSR1, HS2ST1, KDELR2, MAN1A1, MAN1A2, MAN2A1, MAN2A2, MANEA, MANEAL, MBTPS1, MGAT1, MGAT2, MGAT4B, MGAT5, NAGPA, NDST1, PGAP2, PGAP4, POMGNT1, SLC35A1, SLC35A2, SLC35B2, SLC35C1, ST3GAL1, ST3GAL4, ST6GALNAC3, STX10, STX16, STX6, TMEM115, TMEM167B, TMEM87A, TPST1, TPST2, UBIAD1, UGCG, UST, UXS1, XYLT2, YIF1B, YIPF4, ZDHHC13
